Paper: PMC8717988
Source: Rummagene, which extracts columns of genes from supplementary tables. Genes are given as human symbols even where the study used another organism, and not in the table's order.

Column: pone.0261501.s002.docx-1-S_N; pone.0261501.s002.docx-4-क_र_स
Caption: Questionnaire.(DOCX)  Click here for additional data file
Genes (7): USE1 UBA7 CENPX MAB21L3 DIO3 DIO2 ACKR2
